Gene lists read by software from the paper's tables and supplementary files (Rummagene). Names were converted to human gene symbols, whatever the organism studied; row order is not kept.

Genes (33): ASMTL CDK5RAP1 COQ3 COQ5 CSKMT ETFBKMT KMT2A KMT2B METTL15 METTL17 METTL25B METTL8 METTL9 MRM1 MRM2 MRM3 NDUFAF5 NDUFAF7 NSUN3 NSUN4 PRMT8 RSAD1 SETD9 TFB1M TFB2M TMT1A TRMT1 TRMT10C TRMT11 TRMT2B TRMT5 TRMT61B ZFPM1
Column: zbc33016.nxml--Protein
Caption: the presence of a SET domain, three spout methyltransferases, and two radical S-adenosylmethionine methylases (**Table 1**)  Human mitochondrial methyltransferasesThe table includes known mitochondrial methyltransferases and others identified by bioinformatic analysis. No attempt was made in the bioinformatic analysis to differentiate protein and RNA methyltransferases. The sequences of 66 methyltransferases of known function, and 142 putative methyltransferases of unknown function (36) were analyzed with MitoProt, iPSORT, and TargetP for the presence of N-terminal mitochondrial targeting sequences. Mitoprot scores of >0.5 indicate the presence of a targeting sequence. The family classification is taken from Ref. 36. The families of methyltransferases are as follows: 7β, 7β-strand; SET, SET domain (Drosophila Su(var)3–9, Enhancer of zeste and Trithorax); Spout, SpoU and TrmD methyltransferases; rad-Sam, radical S-adenosylmethionine. Cyt gra, cytoplasmic granules; ER, endoplasmic reticulum; hMito and yMito, human and yeast mitochondria; Mem, membranesMitoProtASMTLC3orf51COQ3aCOQ5aFTSJ2bMETTL7AMETTL8METTL9METTL12METTL15METTL17cMETTL20NDUFAF5NDUFAF7NSUN3NSUN4dPRMT8RRNAD1TFB1MeTFB2MeTRMT1fTRMT2BTRMT5gTRMT11TRMT61BEZHIhMLLhSETD9WBP7h,iZFPM1MRM1jRG9MTD1kRNMTL1CDK5RAP1RSAD1

Paper: PMC3829151
